Source: Rummagene, which extracts columns of genes from supplementary tables. Genes are given as human symbols even where the study used another organism, and not in the table's order.

Genes (6): C12orf57 C2 C5 C6 CD4 SLC25A5
Column: 40104_2024_1016_MOESM7_ESM.xls-Clean_read_pairs-Supplementary_Table_S1_Statistical_analysis_of_goose_Hi-C_data_in_goose_liver

Genes (703): AACS AADAT AASS ABCA6 ABCC4 ABCC8 ABCC9 ABCG5 ABHD6 ABI3BP ABRA ACACA ACAD9 ACMSD ACOD1 ACSF2 ACSL6 ACSM4 ACSS2 ACTA1 ACTC1 ADA2 ADGRG3 ADPGK AGL AIFM2 ALPK3 ALX1 AMPD1 AMZ1 ANK3 ANLN ANO3 ANXA2 AP1AR AP3M1 APRT ARF4 ARF5 ARL15 ASAP1 ASB9 ASCL1 ASIC2 ASPH ASPM ATF4 ATN1 ATP4A ATP6V1D ATRX AURKA AVPI1 BANK1 BARD1 BARX2 BBS2 BCAR3 BCAS4 BMP10 BMP4 BMP5 BMP6 BOK BORA BRCA1 BTLA BUB1 BUB1B C1QA CABLES1 CASP1 CASP6 CASQ1 CAVIN4 CBS CBY1 CCL14 CCN1 CCN2 CCNA2 CCNB3 CCND3 CCNF CCNG2 CCZ1 CD34 CD80 CD8A CDC20 CDC45 CDC7 CDCA2 CDCA3 CDCP1 CDHR2 CDHR5 CDK1 CDO1 CDR2 CDX2 CENPA CENPC CENPE CENPF CENPI CENPK CENPL CENPN CENPP CEP55 CERKL CFAP251 CGAS CHAF1A CHAF1B CHEK1 CHFR CHIA CHID1 CHMP6 CHP1 CIDEC CIITA CILP CIP2A CKAP2 CKS1B CKS2 CLCN4 CLGN CLK1 CLSPN CNGB1 CNMD CNTN5 COIL COPA COPB2 COPG1 COX5B CPEB3 CPED1 CPLX2 CPSF4 CPTP CPXM2 CREB3 CTXN3 CWC15 CXCL12 CXCR1 DACT1 DAW1 DCAF6 DCK DCN DCTD DDAH1 DDOST DENND11 DERL1 DERL2 DEUP1 DGKI DHCR7 DHRS3 DHX29 DLL4 DLX1 DMBT1 DNAI3 DOK2 DPEP1 DPEP2 DPP7 DPYS DRC1 DSEL DUS1L DUS3L E2F1 E2F2 E2F3 EAF2 EBF3 ECH1 ECI2 ECM2 ECT2 EDNRA EFNA1 ELF3 ENC1 ENPP2 ENPP5 ENPP6 EPAS1 EPDR1 ERAP1 ERCC4 ERO1B ERP44 ERVMER34-1 ESCO2 ESR2 ETS2 ETV4 ETV6 EVPL EXO1 EYA2 EYA4 F13A1 FABP7 FADS1 FADS2 FANCA FANCC FANCE FANCL FARP1 FAS FAT1 FAT3 FBLN2 FBXL2 FBXL8 FBXO2 FCGBP FCRL3 FDX1 FGD3 FGD5 FGF23 FGF7 FGFR2 FHL1 FHL2 FKBP6 FKBP8 FLNB FMN1 FOS FOXD3 FOXM1 FOXP4 FREM1 FRY FRZB FZD4 G2E3 G3BP2 GALC GAS6 GCAT GCH1 GDPD1 GDPD2 GFPT1 GGT5 GGT7 GIPC1 GLDC GMPR GNPNAT1 GOLM1 GOSR2 GPA33 GPAT4 GRB2 GREB1 GREM1 GREM2 GRIA2 GRIA3 GRIK2 GRIK3 GRIK5 GRK5 GSC GSTA2 GSTO1 GSX1 GUCY2C GULP1 HAND2 HAX1 HBB HDDC2 HEBP2 HELLS HEPH HERC1 HEXA HEXB HEY1 HHAT HIC2 HK1 HKDC1 HMOX2 HNF4G HPD HPS5 HSPB7 HUS1 ID4 IDH3A IDUA IFIH1 IFT22 IFT27 IGFBP3 IGSF5 IL10 IL15 IL17F IL5RA INHBA INHBC INTS13 INTU IP6K2 IP6K3 IQUB IRAG1 IRF3 ITM2C IVD IVNS1ABP JAG2 JAM3 JDP2 JPH1 JPH2 KCNB1 KCNJ3 KCNJ8 KCNS1 KCNS3 KDSR KIF11 KIF15 KIF23 KIF2C KITLG KLF3 KNL1 KNSTRN KNTC1 LAMA4 LAMC3 LBH LDHA LECT2 LEPR LHFPL5 LHX2 LIMD1 LMAN1 LMNB1 LPIN2 LSM10 MACC1 MAGI2 MASP2 MASTL MATK MATN2 MBD4 MCHR1 MCM10 MCM3 MCM4 MCM5 MCM6 MCM8 MDGA2 MEA1 MECOM MECR MED13 MED6 MEGF6 MELK MFAP2 MIEF2 MIS12 MMEL1 MMP13 MMP15 MMP2 MMP9 MORN3 MORN4 MPP3 MRC1 MSH2 MSRB3 MTFR2 MUC13 MXRA5 MYB MYC MYF6 MYG1 MYH11 MYH6 MYH7B MYO1A MYO1E MYOC MYOCD MYOF MYPN MYRIP MYZAP NARF NCALD NCAM1 NCF2 NCMAP NCOA4 NCOR1 NDC80 NDE1 NDRG3 NEBL NEDD4 NEK2 NEK3 NEXN NIM1K NKD1 NMUR2 NOVA1 NOXO1 NPAS2 NPHP3 NQO1 NQO2 NR1D2 NR3C2 NR4A2 NR4A3 NRG2 NRSN1 NSD2 NTRK2 NUAK1 NUCB2 NUDT9 NUF2 NUSAP1 OGT ORC1 OSTM1 OTUD3 OVCH1 P2RX2 P2RY10 P3H1 P4HA1 PAK1 PAMR1 PARK7 PARP4 PASK PBLD PCCB PCDH9 PCF11 PCSK1 PDE3A PDE5A PDE6C PDE9A PDK1 PER2 PER3 PERP PGM2 PGM5 PGP PHEX PHGDH PHKG1 PHYH PIF1 PIGH PIGL PLA2R1 PLCE1 PLCL1 PLEC PLIN1 PLIN2 PLK1 PLOD1 PLVAP PMPCB POLK POMT1 POSTN PPARA PPIC PPIF PPM1E PPM1F PRAM1 PRC1 PRDX1 PREX2 PRPH2 PRR11 PRR5 PSIP1 PSME3 PSME4 PTK2 PTPRD PTPRN PTPRQ PTTG1 PUDP PUS7L QSOX1 RAB17 RAB20 RAB30 RAD9B RAMP3 RBBP5 RCAN2 RDH14 RELN RET RFFL RFWD3 RFX3 RGN RGS1 RGS8 RHAG RHD RHNO1 RHOQ RLBP1 RNF17 RNF43 RNLS ROR2 RRAD RRBP1 RSPO1 RTEL1 RTKN RTKN2 RUNX1T1 RXRG RYR1 RYR3 S100A6 SBNO2 SCEL SCGN SCN2A SDC4 SDE2 SDF2 SEC13 SELENOM SELENOO SELENOP SERPINA1 SFRP4 SGCE SGK1 SGO1 SGPL1 SGTB SHC4 SHF SHH SIDT2 SKA1 SKA3 SKAP1 SKAP2 SLC43A2 SLC46A2 SLC9D1 SMAP1 SMC4 SMOC2 SMPDL3A SNAP91 SNTB1 SNX10 SNX3 SOCS1 SOCS3 SP5 SPAG5 SPC25 SPON2 SS18L1 SSR1 ST6GAL1 STAC3 STAP2 STAR STOM STX11 STYX SULT4A1 SURF2 SUSD2 SWT1 SYCP1 SYNE2 SYTL1 TAF1D TAF4B TAPT1 TBCD TBX20 TCEA3 TDRD5 TERB1 TEX11 TEX36 TGM3 THAP4 THYN1 TIAM1 TIGAR TIMP2 TINAG TLCD1 TLCD2 TLDC2 TLE1 TLL2 TMED3 TNIP2 TNK2 TNNC2 TNNI1 TNXB TOB1 TOP2A TOR3A TPPP TPPP3 TPX2 TRAIP TRIB1 TRNT1 TRPC3 TRPC6 TRPM1 TTC36 TTK TWSG1 UBE2C UCK2 UGDH UHRF1 UNC5D UQCRQ VASH1 VASH2 VDAC1 VEGFC VEGFD VGLL1 VIPR1 VNN1 VPS26C VSIG1 VWA1 VWC2L VWCE VWF WDHD1 WDR19 WDR54 WDR93 WEE1 WEE2 WRN XCR1 XDH XKR8 XPA XPC YIPF5 YPEL2 ZFPM2 ZMAT4 ZP4
Column: 40104_2024_1016_MOESM8_ESM.xlsx-Sheet1-Supplementary_Table_S2_Differentially_expressed_genes_DEGs_in_High-Fat_Diet_HFD_and_Normal_goose_liver_tissues

Genes (1243): AACS AADAT AASS ABAT ABCA8 ABCC8 ABCG5 ABHD6 ABI3BP ABRA ACACB ACADVL ACAT2 ACCS ACHE ACMSD ACOD1 ACP2 ACSBG1 ACSF2 ACSL1 ACSM3 ACSS2 ACTB ACTR3 ADA2 ADAMTS6 ADGRA2 ADGRF5 ADGRG3 ADGRG7 ADPGK AFAP1L2 AFP AGBL4 AGL AGMAT AGPAT1 AGPAT2 AIFM2 AK2 AK8 AKR1D1 ALDH3B1 ALDH7A1 ALDH8A1 ALDH9A1 ALKAL2 ALKBH2 ALPK3 ALPL ALX1 AMOT AMPD2 AMZ1 ANGEL1 ANGPT2 ANGPTL4 ANK1 ANKFN1 ANKRD22 ANKRD50 ANKRD54 ANKRD9 ANLN ANO2 ANOS1 ANTXR1 ANXA1 ANXA2 AOX1 AP1AR AP3M2 APCDD1 APRT ARF4 ARF5 ARFGAP3 ARHGDIA ARHGEF39 ARL15 ARRDC2 ARRDC3 ART1 ASAP3 ASB9 ASCL1 ASIC4 ASL ASPG ASPH ASPM ASS1 ATF4 ATL2 ATN1 ATP11B ATP1A2 ATP2A3 ATP6AP1 ATP6V1D ATP6V1G3 AURKA AVPI1 B3GAT1 BANK1 BARD1 BARX2 BBS2 BCAS4 BCL2L13 BCL2L15 BDKRB2 BHLHE41 BICRAL BLVRA BMP10 BMP4 BMP7 BMPR1A BOK BORA BRCA1 BTLA BTN1A1 BUB1 BUB1B C19orf12 C1QA C1QTNF7 C22orf39 C5 C5orf63 C6 C6orf58 C8A C9 CA13 CA2 CAB39L CABLES1 CAMK2N2 CAMKK1 CAMP CANX CASP1 CASP6 CASQ2 CAVIN4 CBFA2T2 CBS CBY1 CCDC141 CCDC148 CCDC152 CCDC167 CCDC181 CCDC27 CCDC51 CCDC57 CCDC62 CCDC73 CCDC80 CCL17 CCN1 CCN2 CCNA2 CCNB3 CCND3 CCNF CCNG2 CCSER1 CCZ1 CD163 CD1D CD200R1 CD34 CD80 CD8B CDC20 CDC45 CDC7 CDCA2 CDCA3 CDCA7L CDCA8 CDCP1 CDH1 CDH10 CDHR2 CDHR5 CDK1 CDO1 CDR2 CDX2 CENPA CENPC CENPE CENPF CENPI CENPK CENPL CENPN CENPP CEP55 CERKL CES1 CFAP251 CFAP36 CFAP96 CFI CGAS CHAF1A CHAF1B CHEK1 CHFR CHIA CHID1 CHMP6 CHN2 CHP1 CHST10 CHSY1 CHTF18 CIDEC CIITA CILP CIMIP2A CIP2A CIT CKAP2 CKS1B CKS2 CLCN4 CLEC2D CLEC2L CLEC3B CLEC4D CLK1 CLOCK CLPS CLSPN CNGB1 CNKSR2 CNMD CNP CNPPD1 CNRIP1 CNTN1 COIL COL20A1 COL24A1 COL6A3 COL7A1 COL8A1 COLEC10 COLEC11 COLEC12 COMP COPA COPB2 COPG2 COX5B CP CPAMD8 CPE CPEB3 CPED1 CPLX2 CPM CPTP CPXM1 CREB3 CREBL2 CREBRF CRELD2 CRISP3 CRISPLD2 CRMP1 CRTAC1 CRTAM CSF3 CTNNB1 CTPS2 CTSC CTSH CTSK CTSZ CTTNBP2 CTXN3 CWC15 CXCL12 CXCR1 CYB5R2 CYP26A1 CYP2U1 CYP2W1 CYP3A43 CYTH3 DACT1 DAW1 DCAF6 DCK DCN DCTD DDAH1 DDC DDO DDOST DENND11 DEPDC1 DERL1 DERL2 DEUP1 DGKZ DGLUCY DHCR7 DHODH DHRS11 DHRS3 DHX29 DHX58 DIPK1A DLGAP5 DLL4 DLX1 DMGDH DMTN DNAAF19 DNAH9 DNAI3 DNM2 DOK2 DONSON DPEP1 DPEP3 DPP7 DPT DRAXIN DRC2 DSE DSP DSTN DUSP1 DUSP14 DUSP28 DUSP3 DYNC1I2 E2F1 E2F2 E2F3 EAF2 EBF4 ECE1 ECH1 ECHS1 ECI2 ECM2 ECT2 EDARADD EDNRA EEF1A2 EFCAB5 EFCAB6 EFNA1 EFTUD2 EIF4G3 ELAPOR1 ELF3 ELMOD2 ELOVL1 ELOVL2 EMCN ENC1 ENDOG ENOPH1 ENPP2 ENPP5 ENPP6 ENTPD3 ENTPD4 EPDR1 ERCC4 ERICH3 ERO1B ERP44 ESCO2 ESD ESR2 ETNPPL ETS2 ETV4 ETV6 EXO1 EYA2 F8 FABP7 FADS2 FAM180B FANCA FANCC FANCD2 FANCE FANCL FARP2 FASN FAT1 FAXDC2 FBLN1 FBXL20 FBXL22 FBXL8 FBXO2 FCRL3 FDX1 FECH FGA FGB FGD1 FGD5 FGF23 FGF7 FGFBP1 FGFR2 FGG FGR FHL1 FHL2 FILIP1 FIRRM FKBP6 FKBP8 FLNC FLT4 FLVCR2 FMN1 FOS FOXD3 FOXI1 FOXM1 FOXP1 FRAS1 FRY FRZB FUCA2 FZD10 G2E3 G3BP2 GABRA3 GABRR2 GALC GALNT1 GALNT12 GAS6 GASK1B GCAT GCH1 GCK GCLC GCOM1 GDA GDF2 GDPD1 GDPD2 GFPT2 GGT5 GGT7 GIPC2 GJB2 GLB1L GLDC GLRX GLUD1 GLUL GMNN GMPPA GMPR2 GNPNAT1 GOLM1 GOSR2 GOT1 GOT2 GPA33 GPAT3 GPI GPLD1 GPT2 GRB2 GREB1L GREM2 GRIK5 GRIN2D GRK1 GRK4 GSC GSDMA GSTA3 GSTO1 GUCA1C GUCY2C GULP1 GXYLT2 GYPC GZMA H1-0 H2AC20 H3C13 HAL HAND2 HAX1 HBA2 HBE1 HDDC2 HDLBP HEBP2 HECTD1 HECTD2 HELLS HERC1 HEXB HEY1 HHAT HIBADH HIC2 HIF1A HMGCS1 HMOX2 HNF4A HNRNPL HOXA3 HOXA5 HOXA6 HPCAL1 HPD HPGD HPS5 HPX HS3ST1 HSD11B1 HSD17B12 HSD17B2 HSD3B1 HSP90AA1 HSPA12B HSPB7 HUS1 ID3 ID4 IDH3A IDUA IFT140 IFT22 IFT27 IGFBP3 IGFBP7 IGSF5 IL10 IL12RB2 IL15 IL17A IL17RD IL1RN IL22RA1 IL22RA2 IL33R IL36R IL5RA INCENP INHBA INHBE INPP4A INPP5F INTS13 INTU IP6K2 IP6K3 IQGAP1 IQSEC3 IRAG1 IRF7 ITGB5 ITM2C IVD IVNS1ABP JAG1 JAKMIP1 JAM3 JARID2 JDP2 JPH1 KATNAL2 KBTBD3 KCNB1 KCNIP4 KCNJ3 KCNJ8 KCNS1 KDSR KIF11 KIF15 KIF16B KIF18A KIF20A KIF21B KIF23 KIF2A KITLG KLF3 KLHDC1 KNL1 KNSTRN KNTC1 KPNA3 LACTB2 LAMA3 LAMC3 LAP3 LBH LCN15 LCT LDHB LECT2 LEPR LGALS1 LGALS3 LHFPL5 LHX9 LIMCH1 LIMD1 LMAN1 LMBR1 LMNB1 LNPEP LOC400499 LONRF2 LPCAT3 LPIN2 LRR1 LRRC17 LRRC59 LRRC66 LSM10 LTF LYG2 LYZ MAB21L3 MACIR MAD2L1 MAGI3 MAN2B2 MANSC1 MAP2 MAP2K2 MAP3K6 MAP3K7CL MAP3K8 MAPK6 MARVELD3 MASP2 MASTL MATK MATN2 MB MBD4 MCHR1 MCM10 MCM3 MCM4 MCM5 MCM6 MCM8 MCRIP2 MDGA1 MDH1 MDH2 ME1 MEA1 MECOM MECR MED13 MED6 MEGF10 MEGF6 MELK MFAP2 MFSD2B MIEF2 MINAR1 MIS12 MIS18A MIS18BP1 MKI67 MLKL MMACHC MMP13 MMP15 MMP2 MOGAT2 MORN3 MORN4 MOV10L1 MPO MPP1 MPP7 MRC2 MRPL20 MRPS25 MSANTD3 MSRB3 MTFR2 MTHFR MUC13 MXRA5 MYB MYBPC2 MYC MYF6 MYH13 MYO15A MYO1B MYOC MYOCD MYOM2 MYRIP N4BP2L2 NAALADL2 NADK2 NAPEPLD NARF NAT1 NCAM1 NCAPG NCAPG2 NCAPH NCF2 NCMAP NCOA4 NCOR1 NCR3LG1 NDC80 NDE1 NDRG3 NDUFAB1 NDUFAF4 NDUFB8 NEBL NECAB1 NECAP1 NEDD4L NEK2 NEK3 NEXN NIM1K NKD1 NKX6-3 NLGN4X NLN NMNAT2 NMUR2 NOVA2 NOXO1 NPHP3 NQO1 NQO2 NR1D2 NR3C2 NR4A3 NRG2 NRSN1 NSD2 NSFL1C NT5DC1 NT5DC3 NTN4 NTRK3 NUAK1 NUCB2 NUDT9 NUF2 NUP210 NUS1 NUSAP1 OBSL1 OCSTAMP OGDH OGFOD3 OGT OIP5 ORC1 ORMDL3 OSTM1 OTOF OTUD3 OVCH2 P2RX2 P2RY10 P3H2 P4HA2 PACSIN2 PAICS PAK3 PALLD PALS2 PAMR1 PAPSS1 PARD6A PARK7 PARP4 PASK PBLD PCCB PCDH11Y PCDHB4 PCF11 PCSK5 PCYT1A PDCD2L PDE11A PDE3B PDE6C PDE9A PDHX PDK4 PDLIM1 PDXDC1 PEDS1 PER3 PERP PGAP6 PGD PGK1 PGM1 PGM2L1 PGP PHEX PHGDH PHKA2 PHKG2 PHYH PIF1 PIGH PIGL PIK3C2A PIWIL1 PLA2G2E PLA2G4D PLCD4 PLCE1 PLCXD2 PLEKHH1 PLIN1 PLIN2 PLK1 PLOD1 PLPP5 PLS3 PLVAP PLXND1 POLE POLK POMT1 POPDC2 POU4F1 PPARD PPARGC1A PPAT PPEF1 PPFIA1 PPIC PPIF PPL PPM1E PPM1F PPP1R9B PRAM1 PRC1 PRDX1 PRELID1 PREX2 PRKN PROSER2 PRPH2 PRR11 PRR5 PRSS57 PRUNE2 PSAT1 PSIP1 PSME3 PSME4 PTK2B PTP4A3 PTPN13 PTPN21 PTPN3 PTPRN PTPRQ PTPRS PTRHD1 PTTG1 PUDP PUS7L PXYLP1 PYGM PYROXD2 QSOX1 RAB17 RAB20 RAB30 RAB39A RACGAP1 RAD54L RAD9B RAMP3 RAPGEF3 RASGEF1B RASL12 RASSF10 RAVER2 RBBP5 RBBP8 RBP3 RBP7 RCAN2 RDH14 RELN RET RFFL RFX3 RGN RGS1 RGS8 RGS9BP RHAG RHBDL1 RHBDL3 RHD RHNO1 RHOBTB2 RHOQ RLBP1 RNF152 RNF17 RNF43 RNLS ROR2 RPL37 RPS14 RPS6KL1 RRAD RRBP1 RRM2 RSPH6A RSPO1 RTEL1 RTKN RTKN2 RUMY4 RXRG RYR1 S100A11 S100A6 S100A9 SAA2 SACK1D SAMD12 SAMHD1 SAPCD2 SBNO2 SCCPDH SCD SCEL SCGN SCIN SDC4 SDE2 SDF2 SEC13 SEC23A SEC61A1 SEC61G SELENBP1 SELENOM SELENOO SELENOP SELP SEMA3F SEMA6A SEPTIN4 SERINC2 SERPINA1 SERPINB10 SERPINB6 SERPINI1 SFRP4 SGCE SGK2 SGO1 SGPL1 SGTB SH2D1A SH2D3C SH3BP4 SH3PXD2A SH3RF1 SH3TC1 SHANK1 SHC4 SHCBP1 SHF SHH SIDT1 SIGIRR SIRT5 SKA1 SKA3 SKAP1 SKAP2 SLC10A4 SLC11A1 SLC13A2 SLC14A2 SLC16A6 SLC16A8 SLC17A5 SLC1A2 SLC1A3 SLC22A13 SLC22A17 SLC25A17 SLC25A22 SLC25A33 SLC25A5 SLC26A1 SLC27A1 SLC28A2 SLC2A10 SLC2A5 SLC2A6 SLC35B1 SLC35D1 SLC35E3 SLC38A2 SLC39A8 SLC41A1 SLC43A1 SLC45A1 SLC45A2 SLC45A3 SLC46A2 SLC52A3 SLC6A13 SLC7A9 SLC9A3 SLC9D1 SLCO2B1 SLCO4C1 SMAP1 SMC4 SMOC2 SMPDL3A SNAP91 SNCAIP SNTB2 SNX10 SNX3 SOCS1 SOCS3 SOD3 SORL1 SP5 SPAG5 SPC25 SPIRE2 SPON2 SPRY2 SPTB SRM SS18L1 SSTR1 ST3GAL1 ST6GAL1 ST6GALNAC6 STAC3 STAP2 STAR STARD8 STOM STON1-GTF2A1L STX11 STYX SUPT3H SURF2 SUSD2 SWT1 SYCP1 SYNE2 SYNPO2 SYNPO2L SYTL1 TAF1D TAF4B TAGLN2 TALDO1 TAPT1 TAS1R3 TBC1D16 TBC1D19 TBCD TBX20 TCAP TCEA3 TDRD12 TDRD5 TECTA TERB1 TERB2 TEX11 TEX36 TFAP2B TGFBI TGFBR3 TGM1 TGM5 THAP4 THSD7A THYN1 TIAM2 TIGAR TIMM17B TIMP2 TINAG TK1 TK2 TLCD1 TLCD2 TLDC2 TLE2 TLL1 TLR2 TM6SF1 TM6SF2 TM9SF4 TMED3 TMEM130 TMEM132B TMEM175 TMEM252 TMEM258 TMEM40 TMEM45A TMEM59 TMEM62 TMPRSS12 TMPRSS6 TNC TNFRSF11A TNFSF10 TNK2 TNNC2 TNNI1 TOB1 TOP1MT TOP2B TOR3A TP53I3 TPPP TPPP3 TPX2 TRAIP TRANK1 TRIB1 TRIM35 TRIM39 TRIM55 TRIM59 TRIM63 TRNT1 TRPC7 TRPM3 TSPAN6 TTC36 TTK TTR TUBA3D TUBB1 TWIST2 TWSG1 TYMS UBASH3B UBE2C UCK2 UGDH UGT2B10 UHRF2 UNC13A UNC5B UPRT UQCRC1 UQCRQ UROD USP44 VASH1 VASH2 VCPKMT VDAC1 VEGFC VEGFD VGLL1 VIPR1 VKORC1 VMA12 VNN1 VPS26C VSIG1 VSIG10 VWA1 VWC2L VWCE VWF WDHD1 WDR19 WDR54 WDR93 WEE1 WEE2 WRN XCR1 XKR8 XNDC1N XPA XPC YIPF5 YPEL2 YTHDC1 ZBTB20 ZC3H12D ZDHHC9 ZFPM2 ZMAT4 ZNF608 ZNF710 ZP4
Column: 40104_2024_1016_MOESM8_ESM.xlsx-Sheet1-Unnamed_2

Genes (66): ABCF3 ALDH1A3 B3GLCT BCCIP CD180 CENPP CEP128 CRHR1 DNAJC11 EDEM3 EVX1 FBXW2 FGD3 GAL GALC GALNT5 GATA6 GK GNAQ GPR65 GRIN2B HS2ST1 ITGA2B KLHL1 KLHL21 LAMA5 LNX1 MKI67 MUC5B MYO18B MYO9A MYOT NMRK2 NOL9 NPNT NPY1R NPY5R NR2E3 PCDH20 PCDH9 PDE8B PHC2 PKD2L2 POU2F3 PPL PRKD1 PTAR1 PTGER3 PTPRB RIMKLB RNF2 RUNX1T1 SEL1L SLC12A2 SLC2A8 SMOX SQOR ST8SIA6 TDP1 TOPORS TP63 TSEN15 TXNDC12 UPP1 UROS WNT9B
Column: 40104_2024_1016_MOESM10_ESM.xlsx-B-to-A-Supplementary_Table_S4_1_The_goose_gene_list_embedded_in_regions_that_experience_the_B-to-A

Genes (77): ACKR3 AGR2 ANKRD22 ARMC3 ASPHD2 BCCIP C1orf21 C1orf216 CBFA2T2 CEP128 CRHR2 DNAH9 DNAJC11 DTWD2 EDEM3 EVX1 FAM171B FBXW2 FGD1 GAL GALC GALNT5 GNA11 GNB1L GPR65 GRIN2D GTSF1 HPS4 HS2ST1 KLHL21 KLHL4 LHX3 MAPKAPK5 MARF1 MEAK7 MKI67 MYO18B MYO9A MYOT NIBAN1 NOL9 NPY1R NPY5R NR2E3 OAF PCDH11Y PDE8A PHC2 PHF13 PKD2L2 PPL PRKD2 PTAR1 PTGER3 PTPRB REC114 RIMKLB RNF2 SAMD12 SEL1L SH3PXD2A SLC2A8 SMC5 SMOX SQOR ST8SIA6 TAS1R1 TDP1 TP63 TSEN15 TVP23B UNC79 UPP1 UROS VWF WNT9B ZNF503
Column: 40104_2024_1016_MOESM10_ESM.xlsx-B-to-A-Unnamed_2

Genes (66): ABCA10 ABCA5 ABLIM1 ACAP3 ACOX3 AFF2 BAIAP2L1 BBOX1 BHLHE22 BIN3 BMP1 CD180 CDH4 CHMP7 CLIP2 CNKSR2 CNP DIO3 DNAJC7 DRD1 EDEM3 EGR3 ELP3 ESRRG FBXO39 FBXO4 GK GPR139 GPX4 GRM4 GUCY1A1 HNF4G INPP5J KANSL1 KCNT2 KLHL11 LGR4 MAML2 NAALADL2 NKIRAS2 NMT2 NR2F2 P2RX2 PALMD PANX2 PITX2 PLCH2 PLXNA4 POLR2E PRKCZ RHOBTB2 RND2 RXFP1 SALL1 SLC30A9 SNAI2 SPON2 SRSF3 STK38 SUN2 TMEM126A TNFRSF10A VPS13C WDR18 ZBTB16 ZBTB25
Column: 40104_2024_1016_MOESM10_ESM.xlsx-A-to-B-Supplementary_Table_S4_2_The_goose_gene_list_embedded_in_regions_that_experience_the_A-to-B

Genes (98): ABCA8 ABLIM1 ACOX3 AUTS2 BAIAP2L1 BBOX1 BCAS3 BHLHE22 BIN3 C17orf113 CCDC83 CCSER1 CCSER2 CDH1 CFH CHMP7 CNP DIO3 DISP3 DMTN DNAJC7 DOK7 DRD1 EGR3 ELP3 ERICH3 FAM20C FAM3B FHIP2A GPR139 GPX4 GRM6 GUCY1B1 HIKESHI HNF4A HSF5 IGF1 INPP5J KCNT1 KCTD20 KLHL11 KMT2A LGR6 LRRC3B MAML2 MCF2L2 METTL22 MICU3 MIPOL1 NAALADL2 NIBAN2 NKIRAS2 NMT1 NSG2 ODAD4 P2RX2 PALMD PANX2 PDLIM2 PEBP4 PITX2 PLCH1 PLXND1 POF1B POLR2E PPFIBP1 PRKCZ R3HCC1 RHOBTB2 RND2 RXFP2 SALL4 SCG2 SELENOM SH3TC1 SHTN1 SMTN SNAI2 SORBS3 SPON2 SRSF3 STARD8 STK38 TENM1 TLL1 TMED9 TMEM126A TMEM135 TNFRSF10A TRMT44 TTC6 VAT1 VPS13C WDR18 WWC3 ZBTB16 ZCCHC8 ZNF385C
Column: 40104_2024_1016_MOESM10_ESM.xlsx-A-to-B-Unnamed_2

Genes (153): AACS AGL AIFM2 AKT3 ANLN APRT ATP6V1D BCAR3 BCAS4 BMP4 BMP6 BPNT2 BUB1B CALD1 CCN2 CCNG2 CDC7 CDHR5 CENPF CENPP CHMP6 CIZ1 CLCN4 CPLX2 CPSF4 CR1 CWC15 CXCL12 DDX18 DEUP1 DMTF1 DNAI3 DPP7 EAF2 EBF3 ECM2 EGFR ENPP3 ENPP5 EPC1 ERAP1 ERO1B ESR2 EVI5 EYA4 F13A1 FABP7 FADS1 FADS2 FANCL FBXL2 FBXL8 FGD5 FKBP6 FKBP9 GCH1 GDPD2 GK GLDC GLRX5 GPA33 GREM2 GRIK5 HHAT HSPA9 HSPB7 IDH3A IGFBP3 INHBA ITIH5 ITSN2 IVNS1ABP JDP2 KNTC1 LDHA LIFR LIPM MACC1 MALT1 MCM10 MCM5 MED6 MEP1A MMP13 MMP15 MORN3 MRC1 MSH2 MTFR2 MYB MYH11 MYOCD NCOA4 NEDD4 NOS1AP NQO1 NRDE2 NUTF2 OGT OSTM1 PAK1 PARP12 PAXX PCDH9 PHYH PIGQ POLK POSTN PRPH2 PSIP1 PTTG1 QSOX1 RAD9B RCOR1 RET RFWD3 RHAG RNLS RORA RSRC2 SCN2A SERPINA1 SGTB SIX4 SKA3 SLC25A6 SMAP1 SNTB1 SP5 SSNA1 SSR1 STOM STX11 SUN1 SYDE2 SYNE2 TBL3 TERB1 TEX36 TIMM23 TMED5 TNIP2 TPPP3 TRNT1 TRPC3 TSPO UBR7 WASHC1 WDHD1 WDR19 WRN YIPF6 ZBTB1
Column: 40104_2024_1016_MOESM13_ESM.xlsx-RPS_Increase_in_goose_HFD-Supplementary_Table_7_1_The_gene_lists_of_with_significantly_increase_RPS_value_in_the_goose_HFD_liver_tissues

Genes (251): AACS ABCA8 ACAT2 ACCS ACTR2 ADGRF5 AGL AIFM2 AKT2 ALDH8A1 ALDH9A1 ALKBH2 AMOT ANKRD9 ANLN APCDD1 APRT ARHGEF39 ATP6V1D ATP6V1E1 ATP6V1G3 B4GALT7 BCAS4 BCL2L13 BLVRA BMP4 BMP7 BPNT2 BUB1B C15orf40 CA13 CALD1 CALM3 CCDC73 CCN2 CCNG2 CDC7 CDH10 CDHR5 CENPF CENPP CHMP6 CIZ1 CLCN4 CNPPD1 COL20A1 COMP CPLX2 CPM CTSC CWC15 CXCL12 CYP2U1 DDX18 DEUP1 DMTF1 DNAH9 DNAI3 DONSON DPP7 DSP EAF2 EBF4 ECM2 ELMOD2 ENPP2 ENPP5 ENTPD4 EPC1 ERBB3 ERO1B ESR2 EXOC6 EYA2 EZR F8 FABP7 FADS2 FAM180B FANCL FBXL20 FBXL8 FBXO33 FGD5 FGR FILIP1 FKBP6 FKBP9 FRMD4B GALNT1 GASK1B GCH1 GDPD2 GFER GLDC GLRX5 GLUD1 GLUL GMNN GOT1 GOT2 GPA33 GPI GPT2 GREM2 GSPT1 GTF2H5 HBA2 HHAT HNRNPDL HPF1 HSD17B12 HSPB7 IDH3A IFT140 IGFBP3 IL12RB2 IL22RA2 INHBA ITSN2 IVNS1ABP JARID2 JDP2 KNTC1 KPNA3 LCN15 LDHB LGALS1 LIFR LNPEP MAD2L1 MAN2B2 MCM10 MCM5 MED6 MFSD2B MLKL MMP13 MMP15 MORN3 MRC2 MRPS25 MTFR2 MYB MYH13 MYOCD NCOA4 NEDD4L NLN NQO1 NRDE2 NUTF2 OGDH OGFOD3 OGT OSTM1 PAK3 PAXX PCDH11Y PCYT1A PDHA1 PDHX PDXDC1 PHYH PIGQ PKNOX1 PLA2G4D PLEKHH1 PLXND1 POLK PPEF1 PPP1R9B PROSER2 PRPH2 PRSS23 PSIP1 PTTG1 QSOX1 RAD9B RASGEF1B RASSF10 RBP3 RCBTB1 RCOR1 RET RGS9BP RHAG RMC1 RNF144B RNF152 RNLS RORA RPS6KL1 RSPH6A RSRC2 SAA2 SEC22B SEC23A SEC61G SERPINA1 SERPINB10 SERPINB6 SERPINC1 SGTB SH2D3C SH3BP4 SIX4 SKA3 SLC1A2 SLC26A1 SLC35E3 SLC6A13 SMAP1 SNTB2 SP5 SPTB SSNA1 SSTR1 STARD8 STOM STX11 SUN1 SYDE2 SYNE2 SYNPO2 TASOR TBL3 TERB1 TEX36 TGFBI TGM1 TIMM23 TM9SF4 TMED5 TMEM144 TMEM231 TMEM258 TPPP3 TRPC7 TYMS UBR7 UPRT WASHC1 WDHD1 WDR19 WRN YIPF6 ZBTB1 ZC3H12D ZFC3H1 ZFYVE1
Column: 40104_2024_1016_MOESM13_ESM.xlsx-RPS_Increase_in_goose_HFD-Unnamed_2

Genes (72): AMZ1 AVPI1 BARX2 BPNT1 CBS CCNA2 CDCA3 CDR2 CENPC CIP2A CKS1B DENND11 DENND2B DGKI DIDO1 DLL4 DOCK1 DPEP2 E2F1 EDNRA EFNA1 EMC3 EPAS1 ERCC4 ETV6 FAS GK GRIA3 HERC1 IFT27 INTS13 ITIH4 KIF23 KIF2C LCP1 MAGI3 MBD4 MCHR1 MMP2 MUC13 MYC NDE1 NR1D2 NR3C2 NUAK1 OTUD3 PCCB PER2 PLA2R1 PLIN1 PLK1 PPP2R1A PRDX1 PSME4 PTK2 RBL2 RLBP1 RSF1 SELENOP SIDT2 SLC43A2 SPAG5 ST6GAL1 TAPT1 TEX11 THOC2 TNK2 TNNC2 UBA5 VIPR1 WDR93 WEE2
Column: 40104_2024_1016_MOESM13_ESM.xlsx-RPS_Increase_in_goose_normal-Unnamed_18

Genes (120): AGPAT1 ALDH7A1 AMZ1 AVPI1 BARX2 BCL2L14 BPNT1 CAMK2N2 CAMKK1 CCDC148 CCDC181 CCNA2 CCSER1 CD200R1 CDCA3 CDR2 CENPC CFI CIP2A CKS1B CLEC2L CLEC3B CTSH DENND11 DENND2A DGKZ DIDO1 DLL4 DOCK3 DPEP3 E2F1 EDNRA EFNA1 EMC3 EMCN ERCC4 ETNPPL ETV6 FANCD2 FASN FBXL22 FGFBP1 GORASP2 GRAMD1B GRIK5 HERC1 HIF1A HNRNPL IFT27 INTS13 IQGAP1 KCNIP4 KIF23 KIF2A LCT LTF MAGI3 MANSC1 MBD4 MCHR1 MMP2 MRC2 MUC13 MYC NAALADL2 NDE1 NR3C2 NT5DC3 OCSTAMP OTUD3 PALS2 PCCB PDCD2L PER3 PLIN1 PLK1 PLSCR1 PPARGC1A PPFIA1 PPP2CB PRDX1 PRP4K PSME4 PTK2B PTPN3 RAPGEF3 RBL1 RLBP1 RNF149 RPS14 RUMY4 SELENOP SIDT1 SLC11A1 SLC13A2 SLC16A8 SLC25A24 SLC35H1 SLC39A8 SLC43A1 SLC7A9 ST3GAL1 ST6GAL1 STARD8 STON1-GTF2A1L TCP11L2 TEX11 THSD7A TLR2 TMEM62 TMPRSS6 TNK2 TNNC2 UBA5 UROD USP13 VIPR1 WDR93 WEE2 ZNF608
Column: 40104_2024_1016_MOESM13_ESM.xlsx-RPS_Increase_in_goose_normal-Unnamed_20

Genes (1457): AACS AATF ABCB10 ABCB7 ABCE1 ABHD10 ABI3 ABRACL ABRAXAS1 ACOT8 ACOX3 ACTR2 ADA ADAT2 ADGRF5 ADGRG2 ADGRG4 ADHFE1 ADORA2A ADPRHL1 ADRA2C ADRB1 ADTRP AEN AGL AGR2 AGXT AHCTF1 AHI1 AIFM2 AIG1 AKR1A1 ALDH6A1 ALDH7A1 ALG1 ALG14 ALG2 ALG3 ALKBH3 ALKBH8 AMBRA1 AMDHD2 AMFR AMMECR1 AMN ANAPC10 ANAPC13 ANAPC4 ANKRD1 ANKRD16 ANKRD22 ANKRD27 ANKRD66 ANKRD9 ANLN ANTXR2 ANXA7 APBB3 APIP APOA4 APOC3 APPBP2 AQP11 ARHGAP1 ARHGEF37 ARHGEF38 ARHGEF39 ARL14EP ARL9 ARMC3 ARMH3 ART4 ASB1 ASB12 ASB7 ASNS ASPHD2 ASPN ASPSCR1 ASXL1 ATF2 ATG10 ATG3 ATG4C ATG5 ATIC ATMIN ATP1B1 ATP1B4 ATP23 ATP5MC3 ATP5PB ATP6V0E1 ATP6V1D ATP6V1E1 ATP6V1G3 ATXN1 ATXN10 ATXN3 AVPI1 B3GNT9 B4GALT7 B9D1 BAG5 BAIAP2L1 BANP BATF BBOF1 BBOX1 BBS12 BCAS3 BCCIP BCL2L13 BCL2L14 BCLAF1 BCS1L BDH1 BEND2 BEND7 BFSP1 BFSP2 BHLHE22 BHLHE23 BID BIN3 BIRC5 BIRC7 BLVRA BLZF1 BMP4 BMPER BNIP1 BORCS5 BPNT2 BRAP BRD8 BRF1 BRF2 BRI3BP BRIP1 BTBD10 BTBD17 BTBD9 BUD13 C10orf71 C11orf96 C15orf62 C17orf67 C18orf21 C1QL3 C1QTNF6 C1orf21 C4BPA C8G C8orf33 CA13 CA8 CABP2 CABP4 CABP7 CALB2 CALCOCO2 CALHM1 CALHM2 CALHM3 CALHM6 CAMK2N2 CAMKV CAPRIN1 CARD19 CARF CARHSP1 CASP2 CATIP CAV3 CBFB CBLIF CCDC112 CCDC122 CCDC137 CCDC148 CCDC150 CCDC170 CCDC177 CCDC181 CCDC28A CCDC69 CCDC77 CCDC83 CCDC85C CCDC93 CCN2 CCNA2 CCNG1 CCNG2 CCNH CCNJ CCNK CCSER2 CCT2 CCT4 CCT7 CD109 CD180 CD274 CD38 CD40 CD6 CD82 CD9 CDC26 CDC7 CDCA3 CDCA4 CDHR3 CDHR5 CDIP1 CDK2AP2 CDK7 CDK9 CDR2 CEBPZ CENPP CENPQ CEP120 CEP131 CEP20 CEP290 CEP43 CEP63 CEP68 CEP85L CEP89 CEP95 CFAP144 CFAP20 CFAP263 CFAP298 CFI CFTR CGRRF1 CHCT1 CHGA CHKA CHMP1B CHMP6 CHMP7 CHST1 CHTOP CIB2 CIMAP2 CINP CIPC CITED2 CIZ1 CKS1B CLBA1 CLCF1 CLDN11 CLEC2L CLEC3B CLIC3 CLN5 CLNS1A CLP1 CLPTM1L CLRN3 CLTB CLTRN CMKLR2 CMSS1 CMTR2 CNKSR1 CNP CNPPD1 CNTF COG6 COL10A1 COL9A1 COMMD8 COMMD9 COPS2 COPS8 COQ6 COX15 COX18 CPM CPOX CRAMP1 CRBN CREB3L1 CREG2 CRIPTO CROT CSRP2 CST7 CSTF3 CTNS CTR9 CTSH CUTC CWC15 CXCL12 CYB561A3 CYBA CYP11A1 CYP19A1 CYP20A1 CYP2U1 CYP7A1 DAGLA DAGLB DAP DBI DBX1 DCP2 DCPH1 DDB1 DDHD1 DDX18 DDX41 DDX59 DECR1 DEK DENND11 DENR DET1 DGKE DHCR24 DHRS7 DIO2 DLX6 DMTN DNA2 DNAAF1 DNAI2 DNAI3 DNAJC11 DNAJC15 DNAJC24 DNAJC27 DNAJC3 DNAJC5 DNAJC7 DNTTIP1 DOK3 DOK7 DONSON DPP7 DRC5 DRC7 DRC8 DTNBP1 DTWD1 DUS2 DUSP10 DUSP19 DUSP22 DYRK4 DZANK1 E2F1 E2F8 EAF2 ECHDC1 ECHDC3 EDN1 EDNRA EEPD1 EGF EHF EIF2AK3 EIF2S1 EIF3D EIF3I EIF3M EIF4E1B EIF4E2 EIF4G2 EIF5 ELMOD2 EMC3 EMCN EMILIN2 EMILIN3 EMX2 EN2 ENKD1 ENPP5 ENPP7 ENTPD2 ENTPD5 ENTPD6 ERCC3 ERCC6 ERH ERICH3 ERMP1 ESR2 ETFDH EVL EVX1 EXD2 EXOC3 EXOC3L4 EXOSC1 F3 F8 FAAP100 FAAP24 FABP2 FABP6 FABP7 FAF2 FAM114A1 FAM13A FAM168B FAM171B FAM181B FAM20A FAM222A FAM228B FAM237B FAM241A FAM3B FAM53B FAM76B FAM78A FAM89A FANCD2 FANCL FASTKD2 FBF1 FBXL14 FBXL7 FBXL8 FBXO15 FBXO39 FBXO45 FBXO9 FBXW5 FCHO1 FCSK FEN1 FERRY3 FETUB FEZF1 FGD5 FGD6 FGF1 FGF19 FGF2 FGF20 FGF5 FGFRL1 FH FHDC1 FITM2 FKBP6 FLAD1 FMN2 FN3K FNBP4 FNDC5 FOXC1 FOXC2 FOXL2 FOXN3 FOXRED2 FRK FRS2 FTH1 FUNDC1 FUT7 FXN GABARAPL2 GADD45B GADD45G GALC GALK2 GALNT5 GASK1B GATA5 GATD1 GATM GBF1 GBX1 GBX2 GC GCG GCH1 GCHFR GCLM GDAP1 GDE1 GDF6 GDPD2 GEM GEMIN8 GFER GFRA1 GGA2 GGNBP2 GID8 GIN1 GINM1 GJA3 GLDC GLMN GLOD4 GLT8D1 GMEB2 GMFB GMNN GMPPB GNA12 GNB1 GNB1L GNG12 GNGT2 GNL3 GOLGA4 GOLGA5 GOLGB1 GOLM2 GOPC GORASP2 GOT1 GOT2 GPA33 GPALPP1 GPATCH4 GPBP1 GPBP1L1 GPD2 GPHN GPI GPN3 GPR137B GPR139 GPR143 GPR157 GPRC5B GPX3 GPX4 GPX8 GRAP2 GREM2 GRXCR1 GSKIP GTF2H5 GTF3C1 GTF3C3 GTPBP10 GTPBP8 GUSB H1-10 HADHA HAPLN2 HAT1 HAUS1 HEXD HGSNAT HHAT HIGD2A HIKESHI HINT3 HMGCR HMGN3 HNRNPA0 HNRNPDL HORMAD2 HOXD10 HP1BP3 HPF1 HPRT1 HPS3 HRG HRH2 HS1BP3 HSF4 HSF5 HSPB3 HSPB7 HTR1F HTR2C HTR6 HVCN1 HYAL3 ICA1 ICE1 IDH3A IDNK IFITM10 IFNGR1 IFT122 IFT140 IFT27 IFT54 IGF1 IGF2 IGFBP1 IGFBP3 IL12RB2 IL15RA IL22RA2 IL6ST ILF2 IMPACT INAFM2 INF2 ING3 INHBA INHBB INO80C INO80D INPP5J INTS13 INTS4 IPCEF1 IQCB1 IRF6 IST1 ITM2A ITM2B ITPK1 IVNS1ABP JARID2 JCHAIN JDP2 JKAMP JMJD8 JPT1 KARS1 KAT14 KBTBD8 KCNG3 KCNIP4 KCTD10 KCTD19 KDELR3 KIAA0513 KIAA1755 KIF23 KIF24 KLHDC3 KLHL11 KLHL21 KLHL36 KLHL38 KLHL8 KMT5A KNTC1 KRTCAP2 KY L3HYPDH LACC1 LACTBL1 LAMTOR2 LAYN LCP2 LETMD1 LHX8 LIFR LIN28A LIN52 LIPC LMAN2 LMO2 LMO4 LMO7 LNPK LPXN LRRC2 LRRC28 LRRC3B LRRC57 LRRC73 LRRC74A LRRC74B LRRD1 LSM14B LSM5 LSP1 LTO1 LY96 LYPD6B LYSMD2 MAD2L1 MADD MAFK MAN1B1 MAN2B2 MANSC1 MAP1LC3A MAP3K19 MAPDA MAPK8IP1 MARCO MARVELD1 MATCAP2 MAX MBD4 MCHR1 MCM10 MEAK7 MED18 MED19 MED6 METAP1D METTL24 METTL8 MEX3C MFSD2B MICALL1 MICU3 MID1IP1 MIF MIF4GD MIMS2 MIPOL1 MITF MKI67 MKLN1 MLF2 MLXIP MMAA MMP13 MN1 MNT MOB2 MOK MON1A MORN3 MPHOSPH8 MPHOSPH9 MPP4 MPV17L MRGBP MRM3 MRPL17 MRPL35 MRPL57 MRPS11 MRPS2 MRPS25 MRPS31 MRPS33 MSL2 MSL3 MSX2 MTFR2 MTHFSD MTMR12 MTNR1A MTPN MTRFR MTURN MTUS1 MTX2 MUC13 MUTYH MYC MYCBP2 MYCN MYCT1 MYD88 MYLK3 MYLK4 MYNN MYOCD MYOT NAA25 NAA35 NAA50 NAGPA NAPG NATD1 NAXE NBN NCOA4 NCOA7 NDE1 NDP NDUFA5 NDUFAF1 NDUFB10 NDUFB6 NDUFS8 NDUFV1 NECAP2 NEK1 NEK10 NEK4 NELFB NEU3 NEURL2 NEUROD1 NFAT5 NFKBIA NFKBIE NFRKB NFYB NGEF NHLRC2 NHP2 NIBAN2 NICN1 NINJ2 NKAIN1 NKAP NKIRAS2 NKX2-2 NKX2-3 NKX6-1 NMBR NME6 NOL9 NONO NOP16 NOPCHAP1 NOTUM NPEPL1 NPNT NPR3 NPTN NPTX1 NPY NPY5R NQO1 NSG2 NSMF NSUN3 NUDT12 NUDT19 NUDT5 NUDT6 NUDT8 NUFIP1 NUP107 NUP153 NUP88 NXPH2 OAF OAT ODAD2 ODC1 OGFOD2 OGFOD3 OGFR OGN OGT OLFML1 OMD OPA1 OPN3 OR4E2 OR52B2 OR5J2 OR8D4 ORAI1 OSGIN1 OSGIN2 OSTM1 OSTN OTUD3 OVOL2 OXGR1 OXLD1 P2RX2 P2RX6 P2RX7 P2RY1 P2RY14 P2RY4 P4HB PAFAH1B1 PAK1IP1 PALMD PANX1 PANX2 PAQR3 PAQR9 PATL2 PAWR PAXX PCGF6 PCOLCE2 PCSK7 PCYT1A PDCD2L PDCD5 PDCD6 PDCD6IP PDCL2 PDE12 PDGFA PDHX PDLIM2 PDLIM7 PDXDC1 PDZD7 PEBP4 PERM1 PEX1 PEX16 PEX3 PEX7 PFN4 PGPEP1L PGRMC1 PHACTR4 PHAF1 PHB1 PHC2 PHF13 PHF21B PHF24 PHF3 PHF5A PHLDA1 PHLDA2 PHPT1 PHRF1 PHYH PI15 PID1 PIGQ PIK3R5 PITPNB PITX2 PKDREJ PKNOX1 PLA2G12A PLA2G2D PLA2G7 PLAU PLD4 PLEK PLEKHB1 PLEKHB2 PLEKHD1 PLK1 PMM1 PMP22 PNLDC1 PNN PNPT1 PNRC2 POF1B POFUT4 POLE2 POLG POLG2 POLK POLR1B POLR1C POLR2E POLR3F POPDC1 POU1F1 POU3F4 PPA1 PPARGC1A PPCS PPP1R3B PPP2R3C PRADC1 PRDM15 PRDX1 PRELID3B PRMT7 PROM1 PRORP PRPF18 PRPF4 PRPH2 PRR14L PRR7 PRRG4 PRSS23 PSAP PSCA PSMA3 PSMC3 PSMD12 PSMD2 PSMD6 PSME3IP1 PSME4 PSPC1 PSTPIP2 PTAR1 PTGDS PTGER3 PTH PTPN2 PTTG1 PYROXD1 QNG1 QPCT QSOX1 R3HCC1 R3HDML RAB11FIP4 RAB1A RAB34 RAB3B RAB3IL1 RAB44 RAB9B RAD21L1 RAD51AP1 RAD51B RAD51D RAD9B RAG1 RALA RALB RAMAC RANBP1 RAP1GDS1 RAP2B RBBP8NL RBFOX1 RBIS RBM17 RBM25 RBM34 RBM48 RBM7 RBP3 RCC1 RCOR1 RD3 RD3L REEP3 REL RERG REXO2 RGS14 RGS9BP RHAG RHBDD2 RHCG RHOD RHOF RHOJ RIC1 RINT1 RIOK1 RIPK1 RIPPLY3 RLBP1 RMC1 RMDN1 RMDN3 RMI2 RND2 RNF11 RNF138 RNF141 RNF144B RNF146 RNF149 RNF150 RNF185 RNF2 RNF214 RNF34 RNH1 RNLS RPAIN RPAP3 RPIA RPL34 RPL6 RPL7L1 RPP38 RPP40 RPS13 RPS14 RPS8 RRP36 RRP7A RSKR RSL1D1 RSPH1 RSRC2 RTF1 RTP3 SAAL1 SACK1G SACK1H SAMD12 SAMD8 SAMSN1 SAP30 SAP30L SAR1A SAR1B SARDH SART3 SASH1 SAXO6 SCARB1 SCG2 SDHAF2 SEC16B SEC61G SELENOH SELENOI SELENOM SELENON SELENOP SELENOT SEMA4A SENP2 SENP5 SEPTIN7 SERAC1 SERPINA10 SERPINA7 SERPINB5 SERPINF1 SETD1B SETDB2 SFI1 SFRP2 SGSM3 SGTB SH3BGRL SH3PXD2A SHPK SHTN1 SIMC1 SIVA1 SIX1 SIX4 SIX6 SKA3 SLC16A5 SLC17A9 SLC19A2 SLC1A1 SLC1A2 SLC25A27 SLC25A28 SLC25A44 SLC29A3 SLC30A1 SLC30A6 SLC31A1 SLC35E3 SLC35H1 SLC37A3 SLC38A10 SLC38A11 SLC39A12 SLC39A8 SLC39A9 SLC67A1 SLC68A1 SLC7A6OS SLC7A9 SLF2 SLMAP SLU7 SLX4 SMAP1 SMIM14 SMIM19 SMNDC1 SMO SMTN SMYD2 SNAPC1 SNCB SNED1 SNF8 SNRNP25 SNRPF SNX16 SNX25 SNX9 SOCS2 SOCS6 SORBS3 SOWAHA SOX11 SOX18 SP5 SP9 SPATA4 SPI1 SPIC SPMIP4 SPMIP7 SPRED2 SPRY4 SRD5A2 SRD5A3 SREK1 SRP72 SRSF10 SRSF6 SS18 SSNA1 SSPN SSTR1 SSUH2 ST3GAL1 ST3GAL2 ST6GAL1 ST6GALNAC3 ST8SIA5 STAP1 STC2 STOM STON2 STRA6 STX7 SULT6B1 SUPT7L SUSD1 SVIP SVOP SYNDIG1L SYNJ2BP SYNPO2 SYTL3 TADA2B TAF15 TAF5 TAF7 TAF8 TAGLN3 TAL1 TAT TBCE TBCK TBX10 TC2N TCAIM TCF7 TCIM TCP1 TDP1 TDRD6 TEKT1 TEKT4 TELO2 TEPSIN TERF2IP TEX11 TFAP2E TGFB2 TGFB3 THOC1 THPO THUMPD3 TICRR TIMM21 TIMM9 TIPE3 TKFC TLCD5 TLX1 TMBIM1 TMC7 TMED5 TMEM109 TMEM114 TMEM120B TMEM126A TMEM132A TMEM138 TMEM141 TMEM144 TMEM14A TMEM156 TMEM171 TMEM174 TMEM181 TMEM198 TMEM216 TMEM229B TMEM231 TMEM237 TMEM242 TMEM258 TMEM26 TMEM35A TMEM45B TMEM51 TMEM62 TMPRSS6 TMX2 TNFAIP6 TNFRSF9 TNNC2 TNNI2 TOE1 TOMM6 TOR2A TP53I11 TPBG TPD52L2 TPI1 TPM2 TPPP3 TRADD TRAF3IP2 TRAF6 TRAPPC6B TRIL TRIM23 TRIM37 TRIP13 TRMT11 TRMT2B TRMT5 TRMU TSC22D1 TSC22D2 TSG101 TSPAN2 TSPAN32 TST TTC13 TTC19 TTC28 TTC38 TTC6 TTL TTLL11 TTYH2 TUBGCP4 TULP4 TVP23B TXLNA TXLNB TXNDC17 TXNL4B TYMS TYR U2SURP UBA5 UBALD2 UBE2B UBE2F UBE2Z UBFD1 UBL7 UBR7 UBXN10 UBXN2A UBXN4 UCP3 UFSP2 UIMC1 UMODL1 UNC50 UPP1 UPRT UQCR10 UROS USB1 USP30 USPL1 UTP25 UVSSA VAC14 VAPA VAPB VAT1 VGLL2 VIPR1 VPS18 VPS33A VPS39 VPS41 VPS51 VSTM2B VSTM5 VTA1 WAC WAPL WASHC1 WBP2 WDHD1 WDR12 WDR17 WDR18 WDR19 WDR36 WDR4 WDR48 WDR53 WDR77 WDSUB1 WEE2 WFDC2 WFS1 WIPI1 WIPI2 WNT6 WNT9B WT1 XAF1 XIAP XPR1 XRCC3 XXYLT1 YIPF3 YPEL4 YWHAQ YY1 ZAR1L ZBED4 ZBTB1 ZBTB16 ZBTB2 ZBTB25 ZBTB33 ZBTB34 ZBTB37 ZC3H12D ZC3H14 ZC3H15 ZCCHC24 ZDHHC1 ZDHHC14 ZDHHC15 ZDHHC2 ZFAND6 ZFP91 ZFYVE1 ZFYVE19 ZFYVE27 ZMAT5 ZNF281 ZNF318 ZNF319 ZNF384 ZNF385C ZNF395 ZNF410 ZNF438 ZNF503 ZNF622 ZNF800 ZNF804B ZNF839 ZP1 ZPR1 ZSWIM7 ZSWIM8
Column: 40104_2024_1016_MOESM24_ESM.xlsx-1_Goose_specific_genes_3D-Supplementary_Table_S18_1_The_goose-specific_conserved_genes_were_regulated_or_Compartments_or_PEIs

Paper: PMC11064361 (part 1 of 2)
